Paper: PMC10014579
Source: Rummagene, which extracts columns of genes from supplementary tables. Genes are given as human symbols even where the study used another organism, and not in the table's order.

Column: 41556_2023_1095_MOESM11_ESM.xlsx-Extended_Data_Fig_7m-Extended_Data_Figure_7m; 41556_2023_1095_MOESM6_ESM.xlsx-Fig_4d-Figure_4d
Genes (35): ABCB1, ABCC3, ACSL5, ACSS3, ALDH1A3, ALDH2, APOA1, APOA2, APOC3, BAAT, CAT, CDX1, CES1, CYP51A1, FDFT1, GSTA1, GSTO1, GSTO2, GSTP1, LIPC, MGMT, NR0B2, NR1H3, NR1H4, NR1I2, PPARG, RARB, SULT1B1, SULT1E1, UGT2A3, UGT2B10, UGT2B11, UGT2B15, UGT2B17, UGT2B4

Column: 41556_2023_1095_MOESM11_ESM.xlsx-Extended_Data_Fig_7n-Extended_Data_Figure_7n; 41556_2023_1095_MOESM6_ESM.xlsx-Fig_4e-Figure_4e
Genes (47): ABCB1, ABCC2, ABCC3, ACSL5, ACSS1, ACSS3, ALDH1A1, ALDH1A2, ALDH1L1, ALDH3B1, APOA1, APOA2, BAAT, CAT, CDX1, CES1, CYP2C19, CYP2C9, CYP3A5, FABP6, GPD1, GSTA1, GSTA2, GSTM3, GSTO1, GSTO2, HMGCS2, LIPC, NR0B2, NR1H3, NR1H4, NR1I2, PPARG, PPARGC1A, RARB, SULT1A1, SULT1B1, SULT1C2, SULT1E1, SULT2A1, UGT2A3, UGT2B10, UGT2B15, UGT2B17, UGT2B4, UGT2B7, UGT8

Column: 41556_2023_1095_MOESM11_ESM.xlsx-Extended_Data_Fig_7o-Extended_Data_Figure_7o; 41556_2023_1095_MOESM6_ESM.xlsx-Fig_4f-Figure_4f
Genes (26): ABCB4, ACACB, ACSL4, ACSS2, ALAS1, ALDH1B1, ALDH3A2, ALDH4A1, CAT, CD36, CES1, FABP3, FDFT1, GOT2, GSTM4, HMGCS1, LPL, NR1I2, PPARGC1A, PPARGC1B, RARB, RXRG, SCD, SULT1E1, UGT2A3, VLDLR

Column: 41556_2023_1095_MOESM8_ESM.xlsx-Extended_Data_Fig_2b-Extended_Data_Figure_2b
Genes (51): ADAR, AIM2, AXL, BATF2, BST2, C1S, CNP, CSF1, DHX58, EIF2AK2, GBP2, HELZ2, IFI16, IFIH1, IFIT2, IFIT3, IFITM1, IL15, IRF1, IRF2, IRF7, IRF9, MX1, MYD88, NCOA7, NLRC5, NMI, OAS1, OAS2, OAS3, OGFRL1, PARP12, PARP9, PLSCR1, RTP4, SAMD9, SAMD9L, SAMHD1, SHFL, SP100, SP110, STAT2, TAP1, TDRD7, TMEM140, TRIM21, TRIM5, TRIM56, USP18, XAF1, ZBP1

Column: 41556_2023_1095_MOESM12_ESM.xlsx-Extended_Data_Fig_8a-Extended_Data_Figure_8a; 41556_2023_1095_MOESM12_ESM.xlsx-Extended_Data_Fig_8d-Extended_Data_Figure_8d
Genes (7): ACLY, ACOT1, ACSL4, CBR4, DLAT, FASN, MCAT
